Paper: PMC12391103
Source: Rummagene, which extracts columns of genes from supplementary tables. Genes are given as human symbols even where the study used another organism, and not in the table's order.

Column: Table_1.docx-0-Gene_Name
Genes (430): TNFSF18, TMEM269, EFCAB8, NANOS1, NRARP, PIANP, UBL4B, SOX18, SPDYE16, CD99, ACOT4, NEU4, TMEM132A, UPB1, GPR84, SACK1E, PLAU, ELAVL3, PTPRS, TMEM198, RASL10A, SIGLEC9, ETV5, SLC25A47, IFITM10, CACNB3, PCDHGC3, MAPK6, ANKRD53, MPDZ, DHRS1, ARL2BP, TENM2, OR2AG2, ARHGEF39, TLR1, SUPT20HL2, PAQR9, ACMSD, ADAM11, CCDC192, DUSP10, SEMA3F, IL9R, SIRPG, CYP1B1, CATSPERD, ZDHHC1, SMIM39, FBXO27, NFASC, ENTPD3, C11orf96, PRG3, DHRS9, RHOV, GABRD, GTSF1, SNAP25, RGS11, ELL3, NKX3-1, SLC22A1, PPIAL4C, RESF1, ANKRD65, SHOC1, CCDC148, FGF18, OR52K1, CHRFAM7A, GSC, TMC1, SLC35B2, TNFSF10, PPP1R1A, PDE7B, TTC9, NFKBIE, CHGB, CCDC74A, NPIPA1, LMNA, WSCD1, FKBP2, CAGE1, SEMA4B, SYNRG, ESRRB, ZSCAN31, GIMAP8, DNAH5, CCR2, ZBTB10, TLR10, ABCA12, CDHR4, ADAMTS3, OR52I2, CADPS, TMEM171, EFNA2, ZNF358, EPOP, KIAA1549, CRACDL, CEBPD, OR52I1, TRAF4, IL11, NRIP3, H4C1, TMEM272, SLC4A11, PAX6, TMEM121B, EPHA8, TBC1D8B, GALNT5, BNIP1, YES1, YAP1, OGFOD2, ANTXR1, SLC6A12, ROBO4, MLF1, ZNF850, APLP1, ODAD4, NFKBIB, DKKL1, CCM2L, CHD5, AQP8, KCTD12, MRPS24, WDR31, MEX3B, IGSF6, ID1, EPGN, TSACC, AP1S3, MOCOS, DHRS13, VSNL1, FZD3, FAM110C, KIF1A, SMAD6, CD1E, SAXO2, AOC3, IL26, JUN, AARD, QNG1, RASSF8, FLNC, EPX, ZNF165, FUT4, CDH26, PRSS8, NTRK1, DIO2, PCDHGA11, OR2T8, COL12A1, GPR22, NLRC4, GPHA2, P2RY13, LST1, MEX3A, ADCY2, PIWIL3, PLTP, IGFL2, PTGER3, ITPKA, OR52B6, IFNB1, B3GALNT2, A4GALT, HEPHL1, NGEF, GSDME, SHD, IRGQ, HKDC1, ELAVL4, MYCN, MRC1, PRR35, TMC3, GEM, LRCOL1, KCNJ10, KBTBD6, CCR5, TDRD10, CXCL3, PCDHGC5, OPRL1, NBPF4, AIM2, NFKBID, DOCK6, PTX3, CTXN1, LINGO4, C20orf203, ATRNL1, TUSC3, DIABLO, PRTN3, AGAP5, LHFPL3, TLR5, ATP2B1, SHISA7, CNTN4, VPREB1, MYL11, KCNK17, RALGDS, CELA2A, CLDN19, PLK5, SEZ6L2, CYP26A1, TIPE3, H3C6, MFSD2A, USP2, GAS2L3, CHKA, F2RL1, MLXIPL, COL4A2, PRDM12, NKAIN2, TNFRSF10C, FOXD4L5, SGIP1, MAGIX, ELL2, MANSC1, DUOX2, SCGB1C1, NR1I3, HSPA6, VSIG4, P2RY2, SYT5, CFAP210, TMC5, KLK1, SH3D19, ULBP1, OLFM2, KCNH7, IGFBP2, KCNK9, ENPP2, FGD1, DYNLRB2, PLCB4, HIC1, PAPPA2, PPP1R3B, NR4A3, CRY1, PIH1D2, SLC35E4, ARL5B, GIMAP7, MUC16, ARHGEF16, POLR1F, NSDHL, GPKOW, CACNG4, CD8B2, ACP7, CR2, RANBP17, LRP6, SPRY2, RNF5, NEUROD2, CARD6, ATP10B, TP73, SLC25A33, EEF2K, PLPPR3, MAGI1, RORB, ARL14EPL, CXCL2, ZKSCAN7, PRELID3A, CTNNA3, CYTL1, PERM1, NRTN, ADORA2A, TMEM229B, COL24A1, H2AC21, OTULINL, LGALS4, CCL3L3, TLR8, CD1B, ANKS1B, SLC7A5, PPP1R27, SNCAIP, TEX38, PLET1, CPA6, CD276, FAT1, SKOR1, CXCR6, CLDN9, COX7A1, NOP2, SFTPA1, CHRD, FOSL1, CELF3, HMGCS1, LHFPL6, NRBF2, EFCAB10, ZFP3, CD248, INSYN2A, CMTM1, SORT1, TBX10, SOCS3, PIWIL4, FAM171A1, DLGAP1, GYPA, PLK2, AVIL, PTK7, IRF2BP2, SOWAHD, ATP1B2, IL1A, THSD8, OBSL1, GDPD2, VSIG8, CKLF, TRAIP, SDR16C5, LRRC36, SNAI1, FAM9C, RRH, FOXC1, SLC25A29, CLCN4, CHAC1, DQX1, AVPR1B, KCNH4, ADAD2, CAMK2N2, SACK1A, MATCAP2, ZNF366, NLRP6, DPY19L2, MANSC4, NTRK2, TXNDC2, PEAK3, LHX3, SPDEF, MEP1B, KBTBD7, WDR73, PAQR5, PLEKHS1, APLN, KCNK5, TGM3, CRIP2, SETSIP, RELN, PAX3, AXDND1, PNP, GRIN1, MYCL, ABCC6, CASKIN1, ZNF704, DGCR6, F3, USH2A, ANKRD34B, CALB1, RCOR2, DCDC2, TFAP2D, SFRP5, LDHAL6A, LZTS3, LAMB3, SGK1, ZC3H12A, SCNN1B, ANXA10, TIPE2, EIF2AK3, HIGD2B, GIMAP4, TMEM169, KIAA0040
